Paper: PMC3076323 (part 2 of 2)
Gene lists read by software from the paper's tables and supplementary files (Rummagene). Names were converted to human gene symbols, whatever the organism studied; row order is not kept.

Column: pone.0018064.s010.xls-genes_differentailly_amplified-Supplementary_Table_4_Genes_significantly_gained_in_C5_subtype
Caption: subtypes. HMGA2 amplification was more common in C5 tumours (p = 0.005, Mann-Whitney test; **Table S4**)  Genes significantly gained in C5 subtype. (XLS)  Click here for additional data file
Genes (2377): A2M, A2ML1, AAK1, AAMP, AAR2, ABCA12, ABCB6, ABCC2, ABCC9, ABCD2, ABCG5, ABCG8, ABHD1, ABHD12, ABHD3, ABHD8, ACACB, ACADL, ACKR3, ACKR5, ACOT8, ACOXL, ACP1, ACRBP, ACSL3, ACSS1, ACSS2, ACTA2, ACTG2, ACTL10, ACTN4, ACTR10, ACTR1A, ACTR1B, ACTR2, ACTR3, ACTR5, ACVR1B, ACVR2A, ACVRL1, ACYP2, ADA, ADAM17, ADAMTS20, ADCK5, ADCY3, ADCY6, ADCY8, ADD2, ADGRA2, ADGRB1, ADGRD1, ADGRE2, ADGRE3, ADGRF3, ADGRL1, ADI1, ADIG, ADIPOR2, ADNP, ADRA2B, ADRB3, AEBP2, AFF3, AFTPH, AGAP1, AGAP2, AGBL5, AGFG1, AGO2, AHCY, AICDA, AKAP3, AKAP8, AKAP8L, AKT1S1, AKT2, ALG10, ALG10B, ALK, ALKAL2, ALKBH2, ALLC, ALMS1, ALPG, ALPI, ALPP, ALX1, AMHR2, AMIGO2, AMN1, ANAPC1, ANAPC5, ANGEL2, ANGPT4, ANKLE1, ANKLE2, ANKRD2, ANKRD22, ANKRD23, ANKRD30B, ANKRD33, ANKRD36B, ANKRD39, ANKRD52, ANKRD53, ANKZF1, ANO2, ANO6, ANO8, ANTXR1, ANXA13, ANXA4, AP1S3, AP2A1, AP5M1, APLF, APMAP, APOB, APOBEC1, APOBR, APOC1, APOC2, APOC4, APOE, APOF, APOLD1, AQP2, AQP5, AQP6, ARC, ARF3, ARFGEF2, ARHGAP19, ARHGAP25, ARHGAP9, ARHGDIB, ARID2, ARID4A, ARID5A, ARL3, ARL4C, ARL5A, ARL8A, ARMC9, ARMH3, ARMH4, ARPC2, ART4, AS3MT, ASAP1, ASAP2, ASB1, ASB3, ASB8, ASCC3, ASF1B, ASH2L, ASIC1, ASIC4, ASIP, ASPRV1, ASXL1, ASXL2, ATAD1, ATAD2, ATAD2B, ATF1, ATF5, ATF7, ATF7IP, ATG101, ATG16L1, ATG9A, ATIC, ATL2, ATN1, ATOH8, ATP23, ATP2A1, ATP5F1B, ATP5MC2, ATP5MK, ATP6V1B1, ATP6V1B2, ATP6V1C2, ATP6V1E2, ATP9A, ATRAID, ATXN2L, AUP1, AVIL, AVPI1, B2M, B3GNT2, B3GNT7, B4GALNT1, B4GALNT3, B4GALT5, B4GALT7, BABAM1, BABAM2, BACH2, BAG2, BANF2, BARD1, BAZ2A, BBIP1, BCAM, BCAS4, BCAT1, BCDIN3D, BCL11A, BCL2L1, BCL2L11, BCL2L14, BCL3, BCS1L, BEND6, BEST3, BFSP1, BHLHE41, BICC1, BICD1, BICDL1, BIN2, BIN3, BIRC6, BLCAP, BLOC1S1, BLOC1S2, BLOC1S3, BLVRB, BMAL2, BMP1, BMP10, BMP4, BOLA3, BOP1, BORCS5, BPI, BPIFA1, BPIFA2, BPIFA3, BPIFB1, BPIFB2, BPIFB4, BPIFB6, BRD4, BRF2, BRME1, BST2, BTRC, C10orf62, C10orf95, C12orf56, C12orf57, C12orf60, C14orf39, C19orf47, C1D, C1R, C1RL, C1S, C20orf144, C20orf173, C20orf96, C2CD5, C2orf15, C2orf42, C2orf68, C2orf72, C2orf80, C2orf81, C3AR1, C8orf33, C8orf58, C8orf76, C8orf82, CAB39, CACNA1C, CACNA2D4, CACNB3, CACNB4, CAD, CADM4, CALCOCO1, CALM2, CAMKK2, CAMKMT, CAND1, CAPG, CAPN12, CAPN13, CAPN14, CAPRIN2, CAPS2, CAPZA3, CASP14, CBFA2T2, CBLC, CBX5, CC2D1A, CCAR2, CCDC121, CCDC138, CCDC142, CCDC146, CCDC184, CCDC198, CCDC25, CCDC59, CCDC77, CCDC85A, CCDC88A, CCDC91, CCL20, CCM2L, CCN5, CCND2, CCNP, CCNT1, CCNYL1, CCT2, CCT4, CCT7, CD163, CD163L1, CD19, CD207, CD27, CD4, CD40, CD63, CD69, CD8A, CD8B, CD9, CD93, CDC42EP3, CDC50B, CDCA3, CDH22, CDH26, CDHR2, CDK14, CDK2, CDK4, CDK5R2, CDK5RAP1, CDKN1B, CDKN3, CEACAM19, CEBPZ, CELA1, CENPA, CENPO, CEP250, CEP68, CERS5, CFAP251, CFAP36, CFAP61, CFAP65, CFAP69, CGREF1, CGRRF1, CHAC2, CHCHD5, CHD4, CHD6, CHD8, CHERP, CHFR, CHMP4B, CHMP7, CHP2, CHPF, CHRAC1, CHRNA2, CHRND, CHRNG, CHST10, CHUK, CIAO1, CIB4, CIDEC, CILK1, CIMIP2C, CIMIP5, CIMIP6, CISD1, CLASRP, CLC, CLDN10, CLDN12, CLEC12A, CLEC12B, CLEC1A, CLEC1B, CLEC2B, CLEC2D, CLEC4A, CLEC4C, CLEC4D, CLEC4E, CLEC4F, CLEC7A, CLHC1, CLIP4, CLN3, CLPTM1, CLSTN3, CLU, CMAS, CMPK2, CNBD2, CNGA3, CNIH1, CNNM3, CNNM4, CNOT11, CNOT2, CNOT7, CNOT9, CNPPD1, CNPY2, CNRIP1, CNTN1, COA5, COBLL1, COL14A1, COL22A1, COL2A1, COL4A3, COL4A4, COL6A3, COLEC10, COLEC11, COLGALT1, COMMD1, COMMD7, COPS7A, COPS7B, COPS8, COPZ1, COQ10A, COX14, COX15, COX4I2, COX5B, COX6A1, COX7A2L, COXFA4L2, CPAMD8, CPM, CPN1, CPNE1, CPNE8, CPS1, CPSF1, CPSF3, CPSF6, CRACDL, CRACR2A, CREBL2, CRIM1, CRIPT, CRNKL1, CRTAC1, CRYBA2, CRYGA, CRYGB, CRYGC, CRYGD, CS, CSAD, CSE1L, CSMD3, CSNK2A1, CSRNP2, CST1, CST11, CST2, CST3, CST4, CST5, CST7, CST8, CST9, CST9L, CSTL1, CTAGE1, CTDSP1, CTDSP2, CTNNA2, CTNNBL1, CTSA, CUEDC2, CUL3, CUTC, CWF19L1, CXCR2, CYC1, CYP11B1, CYP11B2, CYP1B1, CYP26B1, CYP27A1, CYP27B1, CYP4F12, CYP4F22, CYP4F3, CYP4F8, CYRIA, CYRIB, DAAM1, DACT1, DAO, DAW1, DAZAP2, DBN1, DCAF15, DCD, DCP1B, DCTN1, DCTN2, DCTN6, DDA1, DDN, DDX1, DDX11, DDX23, DDX27, DDX39A, DDX41, DDX47, DDX51, DEFB118, DEFB119, DEFB121, DEFB123, DEFB124, DEFB125, DEFB132, DEMA1, DENND3, DENND5B, DEPTOR, DERA, DERL1, DES, DGAT1, DGKA, DGKD, DGUOK, DHH, DHX35, DHX57, DHX9, DIP2B, DIS3L2, DLGAP4, DLL3, DMPK, DMTF1, DMWD, DNAAF10, DNAH6, DNAI7, DNAJB1, DNAJB2, DNAJC12, DNAJC14, DNAJC22, DNAJC27, DNAJC5G, DNER, DNM1L, DNMBP, DNMT3A, DNMT3B, DNPEP, DNTTIP1, DOCK10, DOK1, DOK2, DOK3, DPCD, DPM1, DPP10, DPPA3, DPY19L2, DPY30, DPYSL5, DQX1, DRC1, DRC11, DRC2, DSCC1, DSN1, DST, DSTN, DTD1, DTNB, DTX3, DUSP11, DUSP15, DUSP16, DUSP2, DYNC2LI1, DYNLL1, DYNLRB1, DYRK1B, DYRK2, DYRK4, DYSF, DZANK1, E2F1, E2F6, EBAG9, ECEL1, ECH1, EDAR, EDEM2, EEF1AKMT3, EEF1D, EFEMP1, EFHD1, EFR3B, EGR3, EGR4, EHBP1, EHD3, EID2, EID2B, EIF2AK2, EIF2AK3, EIF2B4, EIF2S2, EIF3H, EIF3J, EIF4E2, EIF4EBP1, EIF5B, EIF6, EIPR1, ELF3, ELMO2, ELMOD3, ELP3, EMC3, EMG1, EMILIN1, EMILIN3, EML2, EML4, EML6, EMP1, EMX1, ENO2, ENPP2, ENTPD4, ENTPD6, ENTPD7, ENY2, EP400, EPAS1, EPB41L1, EPB41L5, EPC2, EPCAM, EPHA4, EPHA7, EPHX2, EPHX3, EPPIN, EPPK1, EPS8, ERBB3, ERC1, ERGIC2, ERGIC3, ERLEC1, ERLIN1, ERN2, ERP27, ESCO1, ESCO2, ESF1, ESPL1, ESPNL, ESYT1, ETAA1, ETFBKMT, ETFRF1, ETNK1, ETV6, EVA1A, EXOC5, EXOC6B, EXOSC1, EXOSC4, EXT1, EYA2, F12, F2RL3, FAABTP, FABP1, FAHD2A, FAIM2, FAM110A, FAM110C, FAM124B, FAM135B, FAM13C, FAM161A, FAM178B, FAM185A, FAM186A, FAM186B, FAM217B, FAM222A, FAM228A, FAM234B, FAM90A1, FAM91A1, FANCD2, FANCL, FAR2, FARSB, FAS, FBL, FBLL1, FBLN7, FBRSL1, FBXL14, FBXL15, FBXL6, FBXO11, FBXO17, FBXO27, FBXO32, FBXO36, FBXO41, FBXO9, FBXW11, FBXW4, FCHO1, FER1L5, FERRY3, FEV, FEZ2, FGD4, FGF18, FGF23, FGF6, FGF8, FGFR1OP2, FGL2, FHL5, FIGLA, FITM2, FKBP11, FKBP1A, FKBP1B, FKBP4, FLRT3, FMNL2, FMNL3, FN1, FNDC4, FOSL2, FOXA2, FOXA3, FOXH1, FOXJ2, FOXM1, FOXN2, FOXN4, FOXS1, FRAT1, FRAT2, FRS2, FSHR, FUZ, FZD3, FZD5, GABARAPL1, GALM, GALNT13, GALNT14, GALNT6, GALNT8, GALNT9, GAPDH, GATA6, GATC, GBX2, GCC2, GCFC2, GCKR, GCN1, GDAP1L1, GDF11, GDF3, GDF5, GEMIN6, GEMIN7, GEN1, GFPT1, GFUS, GGCX, GGT7, GGTLC1, GHRH, GIGYF2, GINS1, GIPC1, GJA10, GKN1, GKN2, GLB1L, GLI1, GLI4, GLIPR1, GLIPR1L1, GLS2, GLTP, GMCL1, GMFB, GMFG, GML, GMPPA, GNB3, GNLY, GNS, GOLGA3, GOLGA7B, GOLT1B, GOT1L1, GPAA1, GPAT2, GPATCH11, GPBAR1, GPD1, GPIHBP1, GPN1, GPR161, GPR162, GPR19, GPR20, GPR37L1, GPR4, GPR55, GPR63, GPR75, GPR84, GPRC5A, GPRC5D, GPRIN1, GPT, GRB14, GREB1, GREB1L, GRHL1, GRIK2, GRIN2B, GRINA, GRIP1, GRK6, GSDMC, GSDMD, GSG1, GSS, GSTA3, GSTA4, GSTO1, GTF3C2, GTPBP10, GTPBP3, GTSF1, GTSF1L, GUCY2C, GXYLT1, GYS2, GZF1, H1-7, H2AJ, HAAO, HABP2, HACL2, HADHA, HADHB, HAS2, HAUS8, HCK, HDAC4, HDAC7, HEATR5B, HEBP1, HELB, HES6, HGH1, HHLA1, HIF1AN, HIF3A, HJURP, HK2, HM13, HMGA2, HNF4A, HNRNPA1, HNRNPL, HNRNPLL, HOGA1, HOXC10, HOXC11, HOXC12, HOXC13, HOXC5, HOXC6, HOXC8, HOXC9, HPCAL1, HR, HS1BP3, HSD17B6, HSF1, HSH2D, HTR2B, HTRA2, IAH1, IAPP, ID1, ID2, IDH1, IFFO1, IFNG, IFNL1, IFNL2, IFT172, IFT52, IFT54, IGFBP2, IGFBP5, IGFBP6, IGFL1, IGFL2, IHH, IKZF2, IKZF4, IL17RC, IL17RE, IL18R1, IL18RAP, IL1RN, IL22, IL23A, IL26, IL27, IL27RA, IL33R, IL36A, IL36B, IL36R, IL36RN, IL38, ILKAP, IMMT, INA, ING4, INHA, INHBC, INHBE, INO80B, INPP4A, INPP5D, INSL3, INSM1, INTS13, IPMK, IPO8, IPO9, IQSEC3, IRAG2, IRAK3, IRAK4, IRF2BP1, IRGC, IRGQ, IRS1, ISM1, ITCH, ITFG2, ITGA5, ITGA7, ITGB1BP1, ITGB7, ITM2C, ITPR2, ITPRIPL1, ITSN2, IZUMO2, JAGN1, JAK3, JPH2, JRK, KANSL1L, KANSL2, KANSL3, KAZALD1, KCMF1, KCNA1, KCNA5, KCNA6, KCNB1, KCNC2, KCNC3, KCNE4, KCNF1, KCNG1, KCNG3, KCNH3, KCNIP2, KCNIP3, KCNJ13, KCNJ8, KCNK12, KCNK15, KCNK3, KCNMB4, KCNN4, KCNQ3, KCNS1, KCNS3, KCNV1, KCTD10, KDM2B, KDM3A, KDM5A, KHDRBS3, KHK, KIAA0586, KIAA1586, KIAA1755, KICS2, KIDINS220, KIF16B, KIF21A, KIF3B, KIF3C, KIF5A, KIF5C, KIFC2, KIZ, KLF11, KLHL42, KLLN, KLRB1, KLRC3, KLRC4, KLRD1, KLRF1, KLRG1, KLRK1, KRAS, KRCC1, KRR1, KRT1, KRT2, KRT5, KRT6A, KRT6B, KRT7, KRT71, KRT72, KRT73, KRT74, KRT75, KRT77, KRT80, KRT81, KRT82, KRT85, KRTCAP3, L3MBTL1, LACRT, LAG3, LALBA, LANCL1, LAPTM4A, LARP4, LBH, LBP, LBX1, LCLAT1, LCOR, LDAH, LDB1, LDHB, LEMD3, LEPROTL1, LETMD1, LGALS13, LGALS14, LGALS4, LGALSL, LGI3, LGR5, LGR6, LGSN, LHCGR, LHFPL4, LIMA1, LIMS1, LIN7A, LIPF, LIPJ, LIPT1, LLPH, LMAN2, LMAN2L, LMBR1L, LMNTD1, LMO3, LMOD1, LONRF2, LOXL2, LOXL3, LPAR5, LPCAT3, LPIN1, LPIN3, LPL, LRATD1, LRATD2, LRFN1, LRIG3, LRP1, LRP6, LRPPRC, LRRC14, LRRC23, LRRFIP1, LRRIQ1, LRRK2, LRRTM1, LRRTM4, LRTM2, LTBP1, LTBR, LY6D, LY6E, LY6H, LY6K, LYG1, LYG2, LYLDT1, LYNX1, LYPD5, LYPD6, LYPD6B, LYZ, LZTS1, LZTS2, M1AP, M6PR, MACROD2, MAF1, MAFB, MAGOHB, MAL, MAL2, MALL, MANBAL, MANSC1, MAP1LC3A, MAP1S, MAP2, MAP3K10, MAP3K12, MAP3K7, MAP4K3, MAPK15, MAPRE1, MAPRE3, MARK4, MARVELD1, MAT2A, MATN3, MATN4, MBD5, MBD6, MBOAT2, MCEE, MCFD2, MCRS1, MDH1, MDM2, MED21, MED25, MED26, MED29, MED30, MEIS1, MEMO1, MERTK, METTL1, METTL21A, METTL25, METTL3, MFAP5, MFF, MGAT4A, MGME1, MGP, MGST1, MIB1, MIP, MITD1, MLF2, MLPH, MMAB, MMADHC, MMP17, MMP19, MMP24, MMP9, MMS19, MNAT1, MOB1A, MOCS3, MOGAT1, MOGS, MON2, MORN2, MORN4, MPHOSPH10, MPV17, MREG, MROH1, MROH6, MROH8, MRPL13, MRPL19, MRPL30, MRPL33, MRPL34, MRPL35, MRPL43, MRPL44, MRPL51, MRPL53, MRPS12, MRPS35, MRPS5, MSH2, MSH6, MSMB, MSRB3, MTA3, MTBP, MTCL2, MTHFD2, MTIF2, MTMR7, MTSS1, MTUS1, MUCL1, MVB12A, MVK, MXD1, MXD3, MYBL2, MYBPC2, MYC, MYCN, MYF5, MYF6, MYH14, MYH7B, MYL1, MYL6, MYL6B, MYL9, MYLK2, MYO1A, MYO1H, MYO9B, MYT1L, NAA30, NAB2, NABP2, NACA, NAGK, NANOG, NANOS3, NANP, NAPB, NAPRT, NAPSA, NAT8, NAV1, NAV3, NBAS, NCAPD2, NCAPH, NCKAP1L, NCKAP5L, NCOA1, NCOA3, NCOA4, NCOA5, NCOA6, NDRG3, NDUFA9, NDUFAF5, NDUFAF7, NDUFB7, NDUFB8, NDUFB9, NEB, NECAB3, NECAP1, NECTIN2, NEDD1, NELL2, NEMP1, NEU2, NEURL2, NEURL3, NEUROD4, NFATC2, NFATC2IP, NFE2, NFKB2, NFKBIB, NFS1, NFU1, NGEF, NHEJ1, NIBAN3, NINJ2, NINL, NKPD1, NKX2-2, NKX3-1, NLRC4, NMI, NMUR1, NNAT, NOC4L, NOL10, NOL4L, NOLC1, NOP2, NOTCH3, NPFF, NPHP1, NPL, NPM1, NPM3, NPPC, NR1H2, NR2F6, NR4A1, NRAP, NRBP1, NRBP2, NRIP2, NRSN2, NRXN1, NSFL1C, NSMCE2, NT5C1B, NT5C2, NTAQ1, NTF3, NTSR2, NUCLEOLIN, NUDCD1, NUDT18, NUP107, NUP62, NXNL1, NXPH4, NXT1, NYAP2, OASL, OBSL1, OCEL1, ODC1, OGA, OLR1, OPA3, OPLAH, OR1I1, OR7A10, OR7A17, OR7A5, OR7C1, OR7C2, ORC4, ORMDL2, OS9, OSER1, OSR1, OTOF, OTOR, OTX1, OVOL2, OXER1, P2RX2, P2RX4, P2RX7, P3H3, PA2G4, PABPC1L, PAF1, PAIP2B, PAK4, PALM3, PAN2, PANK3, PAPOLG, PARD6B, PARP10, PARP11, PATL2, PAX1, PAX2, PAX3, PAX8, PBK, PCARE, PCBP1, PCBP2, PCED1B, PCGF1, PCGF6, PCIF1, PCLO, PCNX4, PCSK2, PCYOX1, PDCD11, PDCD4, PDE1B, PDE3A, PDE6D, PDE6H, PDGFRL, PDIA6, PDLIM2, PDLIM7, PDRG1, PDZD7, PDZRN4, PEBP4, PECR, PEG10, PELI1, PER2, PEX13, PEX5, PFDN5, PFKM, PFN4, PGAM1, PGAM5, PGLS, PGLYRP2, PHACTR3, PHB2, PHC1, PHF20, PHF3, PHYHIPL, PI3, PI4K2A, PIANP, PID1, PIGF, PIGT, PIGU, PIK3C2G, PIKFYVE, PIP4K2C, PIWIL2, PKD2L1, PKDCC, PKHD1L1, PKIG, PKN1, PKP2, PLAGL2, PLAUR, PLB1, PLBD1, PLCD4, PLCG1, PLCZ1, PLD3, PLEC, PLEK, PLEKHA5, PLEKHG2, PLEKHG6, PLEKHH2, PLEKHM3, PLGLB2, PLK1, PLTP, PLVAP, PMEL, PNKD, PNKP, PNMA8B, PNO1, PNOC, PNPT1, PODNL1, POFUT1, POLD1, POLE, POLE4, POLL, POLR1A, POLR1B, POLR3D, POLR3F, POMC, POU3F3, POU5F1B, POU6F1, PPFIA2, PPFIBP1, PPHLN1, PPM1B, PPM1G, PPM1H, PPP1CB, PPP1R16A, PPP1R16B, PPP1R1A, PPP1R21, PPP1R3D, PPP1R9A, PPP3CC, PPP3R1, PPP4R3B, PPP5C, PPRC1, PRADC1, PRB1, PRB3, PRB4, PREB, PRELID1, PREPL, PREX1, PRICKLE1, PRIM1, PRIM2, PRKACA, PRKAG1, PRKAG3, PRKCB, PRKCE, PRKCH, PRKD3, PRLH, PRMT8, PROCR, PROM2, PRPH, PRR13, PRR30, PRR4, PRR7, PRX, PSCA, PSD, PSD4, PSG1, PSG11, PSG2, PSG4, PSG5, PSG6, PSG7, PSMA3, PSMC4, PSMD1, PSME4, PSMF1, PTCD3, PTEN, PTGER1, PTGES3, PTGIS, PTH2R, PTHLH, PTK2, PTK2B, PTMA, PTMS, PTOV1, PTP4A1, PTP4A3, PTPN1, PTPN12, PTPN6, PTPN7, PTPRB, PTPRN, PTPRO, PTPRR, PTPRT, PTRHD1, PUF60, PUM2, PUS1, PUS10, PUS7L, PVR, PXDN, PXMP2, PXMP4, PYCR3, PYGB, PYM1, PYROXD1, PZP, QPCT, R3HCC1, R3HDM2, R3HDML, RAB10, RAB11FIP1, RAB11FIP5, RAB17, RAB1A, RAB21, RAB23, RAB24, RAB2B, RAB35, RAB3IP, RAB5B, RAB5IF, RABEP2, RACGAP1, RAD21, RAD51AP1, RAD52, RALB, RALGAPA2, RALGAPB, RALY, RAMP1, RAN, RANBP17, RANBP2, RAPGEF3, RARG, RASAL3, RASGRP3, RASSF8, RBBP6, RBBP9, RBKS, RBL1, RBM12, RBM39, RBM43, RBMS2, RBP5, RBPJL, RDH14, RDH16, RDH5, RECQL, RECQL4, REDIC1, REEP1, REEP4, REG1A, REG1B, REG3A, REG3G, REL, RELB, REM1, RERG, RERGL, RESF1, RETREG2, RETSAT, REV1, RFX1, RGS14, RHBDD1, RHEBL1, RHNO1, RHOB, RHOBTB2, RHOQ, RHPN1, RIF1, RIMBP2, RIMKLB, RIMS4, RIN2, RIPOR3, RLN3, RMDN2, RMND5A, RNASE7, RNASEH1, RND1, RND3, RNF103, RNF114, RNF139, RNF144A, RNF181, RNF19A, RNF25, RNF34, RNF41, RNF44, RNPEP, ROCK1, ROCK2, ROMO1, RPAP3, RPE, RPGRIP1, RPIA, RPL37A, RPL41, RPL8, RPN2, RPRD1B, RPRM, RPS16, RPS26, RPS27A, RPS6KC1, RPS7, RRBP1, RRM2, RRP12, RSAD2, RSBN1L, RSPH6A, RSPO4, RTKN, RTN1, RTN4, RXYLT1, SACK1A, SACK1C, SACK1D, SACK1H, SAG, SALL2, SALL4, SAMD1, SAMD12, SAMD4A, SAMD4B, SAMHD1, SANBR, SARAF, SARNP, SARS2, SAXO6, SCAF11, SCAND1, SCARA3, SCARA5, SCD, SCG2, SCLY, SCN8A, SCNN1A, SCP2D1, SCRIB, SCRT1, SDC1, SDC4, SDR9C7, SEC23B, SEC31B, SEL1L2, SELENOI, SEMA3D, SEMA4C, SEMA4F, SEMA4G, SEMG1, SEMG2, SENP1, SERINC3, SERPINE2, SERTAD1, SERTAD2, SERTAD3, SETD5, SF3B6, SFRP5, SFSWAP, SFTPB, SFTPC, SFXN3, SFXN5, SGK2, SGPP2, SH2B1, SH2D4A, SH2D6, SH3BP4, SH3YL1, SHARPIN, SHCBP1L, SHISA4, SHMT2, SHOC2, SIGLEC11, SIGLEC16, SIN3B, SINHCAF, SIRPB2, SIRPD, SIRT1, SIRT2, SIX1, SIX2, SIX3, SIX4, SIX5, SIX6, SLA2, SLC11A1, SLC11A2, SLC12A5, SLC13A3, SLC16A14, SLC16A7, SLC18A1, SLC19A3, SLC1A4, SLC1A5, SLC1A6, SLC23A3, SLC24A3, SLC25A37, SLC27A1, SLC2A10, SLC2A13, SLC2A3, SLC30A3, SLC30A6, SLC30A8, SLC32A1, SLC33A2, SLC34A1, SLC35E1, SLC35E3, SLC35F4, SLC35F5, SLC35F6, SLC35H1, SLC38A1, SLC38A2, SLC38A4, SLC38A6, SLC39A14, SLC39A4, SLC39A5, SLC3A1, SLC45A4, SLC48A1, SLC4A1AP, SLC4A3, SLC4A5, SLC4A8, SLC52A2, SLC5A6, SLC5A7, SLC61A1, SLC66A3, SLC67A2, SLC68A1, SLC6A12, SLC6A13, SLC7A2, SLC8A1, SLC9A8, SLCO1A2, SLCO1B1, SLCO1B3, SLCO1C1, SLF2, SLIT1, SLITRK2, SLPI, SLURP1, SMAGP, SMARCAL1, SMARCC2, SMARCD1, SMC6, SMCO3, SMG9, SMIM7, SMUG1, SMYD1, SMYD5, SNAI1, SNCB, SNORC, SNRNP200, SNRNP27, SNRPB2, SNRPD1, SNRPG, SNTA1, SNTB1, SNTG2, SNX17, SNX21, SNX5, SOAT2, SOCS5, SORBS3, SOS1, SOWAHC, SOX11, SOX12, SOX5, SP1, SP100, SP110, SP140, SP140L, SP7, SPAG16, SPAG4, SPAST, SPATA2, SPATA25, SPATA3, SPATA31H1, SPATC1, SPATS2, SPDYA, SPEG, SPG11, SPHKAP, SPIB, SPINT3, SPMIP9, SPNS1, SPP2, SPR, SPRED2, SPRYD4, SPSB2, SPTBN1, SPX, SQLE, SRBD1, SRC, SRD5A2, SRGAP1, SRSF6, SRSF7, SRSF9, SRXN1, SSH1, SSPN, SSTR4, SSUH2, ST3GAL5, ST8SIA1, STAC3, STAM2, STAMBP, STAMBPL1, STARD7, STAT2, STAT6, STAU1, STC1, STEAP1, STEAP2, STK10, STK11IP, STK16, STK36, STK38L, STK4, STMN4, STPG4, STRAP, STRN, STX2, STYK1, SUCLG1, SUFU, SULF2, SULT1C2, SULT1C4, SUN5, SUOX, SUPT16H, SUPT5H, SUPT7L, SVOP, SYBU, SYCN, SYDE1, SYMPK, SYNDIG1, SYS1, SYT1, SYT16, SYT2, TAC3, TACR1, TAF1B, TAF2, TAF5, TAFA2, TAMALIN, TAPBPL, TARBP2, TAS2R10, TAS2R13, TAS2R14, TAS2R19, TAS2R50, TAS2R7, TAS2R8, TAS2R9, TASP1, TATDN1, TBC1D15, TBC1D17, TBC1D31, TBK1, TCF15, TCF7L1, TCHP, TEAD4, TECR, TEKTL1, TESPA1, TET3, TEX261, TEX44, TFAM, TFCP2, TGFA, TGIF2, TGM2, TGOLN2, THADA, THAP2, THBD, THEM6, THNSL2, THUMPD2, TIA1, TIGAR, TIGD1, TIGD5, TIMELESS, TIMM17A, TIMM23, TIMM50, TIMM9, TLDC2, TLX1, TLX2, TLX3, TM4SF20, TM7SF3, TM9SF4, TMBIM1, TMBIM4, TMBIM6, TMED9, TMEM106C, TMEM117, TMEM127, TMEM131, TMEM150A, TMEM169, TMEM17, TMEM178A, TMEM18, TMEM182, TMEM185B, TMEM198, TMEM214, TMEM243, TMEM253, TMEM26, TMEM38A, TMEM52B, TMEM60, TMEM65, TMEM87B, TMPRSS12, TMSB10, TMT1A, TMT1B, TMTC1, TMTC2, TNFAIP6, TNFRSF10A, TNFRSF10B, TNFRSF10C, TNFRSF10D, TNFRSF11B, TNFRSF1A, TNNC2, TNP1, TNRC6A, TNS1, TOGARAM2, TOMM34, TOMM40, TONSL, TOP1, TOP1MT, TOX2, TOX4, TP53I3, TP53INP2, TP53RK, TP53TG5, TPH2, TPI1, TPO, TPPP2, TPRKB, TPX2, TRAPPC12, TRAPPC6A, TRAPPC9, TRHDE, TRHR, TRIAP1, TRIB1, TRIB2, TRIM35, TRIM43, TRIM54, TRIM69, TRIM8, TRIP12, TRMT5, TRMT61B, TROAP, TRPC4AP, TRPM8, TRPS1, TRPV4, TSFM, TSGA10, TSKS, TSLIG3A, TSNARE1, TSPAN11, TSPAN31, TSPAN8, TSPAN9, TSPYL6, TTC27, TTC31, TTC32, TTC7A, TTC9B, TTI1, TTL, TTLL4, TTLL9, TTPAL, TUBA1A, TUBA1B, TUBA1C, TUBA4A, TUBA4B, TUFM, TULP3, TWF1, TXNDC9, TYW2, UBE2C, UBE2D1, UBE2F, UBE2T, UBE3B, UBTD1, UBTD2, UBXN2A, UCN, UFL1, UGP2, UGT1A1, ULK1, UNC13A, UNC50, UNC80, UNG, UQCC1, USE1, USHBP1, USP15, USP30, USP34, USP37, USP39, USP40, USP5, UTP23, VAMP1, VAMP5, VAMP8, VASH2, VAX2, VDR, VIL1, VIT, VPS28, VPS37A, VPS54, VRK2, VRK3, VSNL1, VSTM2L, VSX1, VWA3B, VWF, WASHC5, WBP1, WBP11, WDCP, WDFY1, WDPCP, WDR35, WDR43, WDR54, WDR97, WFDC10A, WFDC10B, WFDC11, WFDC12, WFDC13, WFDC2, WFDC3, WFDC5, WFDC6, WFDC8, WFDC9, WIF1, WIZ, WNK1, WNT1, WNT10A, WNT10B, WNT5B, WNT6, XDH, XPO1, XPO7, XPOT, XRCC5, XRN2, YAF2, YARS2, YBX3, YEATS4, YIPF4, YPEL5, YWHAB, YWHAQ, ZAP70, ZBTB39, ZC3H10, ZC3H3, ZC3H6, ZC3H8, ZCRB1, ZDHHC16, ZDHHC17, ZFAND2B, ZFC3H1, ZFP36, ZFP36L2, ZFP41, ZFP64, ZFTRAF1, ZFYVE27, ZHX1, ZHX2, ZHX3, ZIC3, ZNF10, ZNF112, ZNF133, ZNF140, ZNF142, ZNF155, ZNF16, ZNF180, ZNF2, ZNF219, ZNF221, ZNF222, ZNF223, ZNF224, ZNF225, ZNF226, ZNF227, ZNF229, ZNF230, ZNF233, ZNF234, ZNF235, ZNF251, ZNF26, ZNF260, ZNF283, ZNF284, ZNF285, ZNF296, ZNF333, ZNF334, ZNF335, ZNF337, ZNF34, ZNF341, ZNF384, ZNF385A, ZNF404, ZNF428, ZNF45, ZNF451, ZNF473, ZNF512, ZNF513, ZNF514, ZNF519, ZNF546, ZNF566, ZNF572, ZNF576, ZNF605, ZNF623, ZNF638, ZNF641, ZNF696, ZNF707, ZNF740, ZNF780A, ZNF780B, ZNF84, ZNFX1, ZSWIM1, ZSWIM3

Column: pone.0018064.s006.docx-0-Target
Caption: detailed description of the multiple bioinformatic analyses used in this report is provided in **Supplementary Methods S1**  Description of microarray datasets. (DOCX)  Click here for additional data file
Genes (9): ACTB, CDKN2A, DICER1, GAPDH, HMGA2, HPRT1, LIN28A, LIN28B, MYCN
